Paper: PMC8107810 (part 2 of 2)
Source: Rummagene, which extracts columns of genes from supplementary tables. Genes are given as human symbols even where the study used another organism, and not in the table's order.

Column: 41422_2021_510_MOESM2_ESM.xlsx-Tcna_screen-Unnamed_4
Caption: EXTL3 were also greatly enriched (>10-fold) from our screens (Fig. 1b; Supplementary information, Table **S1**)  Supplementary information, Table S1
Genes (2378): H3C11 BAGE ARL4C LRSAM1 RLIG1 MS4A6A CSPG4 PPP2R5B SNX2 ADI1 CPN1 ADAM29 ALDH7A1 SPINK4 OSER1 DYNLT2 C12orf57 MCCC1 CSF2 ATP6V1H WFDC1 ATP6V1B2 GABRE BHMT POLH CPA5 EIF2S1 TRIM74 SLC41A2 CLEC2D PPP1R1A ALG3 GLRX TMEM225 ABL2 ZNF484 SPDYE1 LSM12 MICOS10 PSG3 GPR137B TFAP2B CDKL5 OR10V1 RBPMS2 RAB27B OR5K3 ARLN RIF1 OR1L1 GARIN4 COL4A3 YTHDF3 COL12A1 RDH8 ZNF407 DHX8 IFIT5 TBC1D24 RGPD5 TYRP1 USP51 CA6 BAALC CASKIN1 SLC10A1 LSM6 GALNT4 CTSL BRME1 CCDC166 ZNF596 RGS22 RAD17 ABCG5 PPARD FEZ1 SRSF11 MMP28 ZNF250 ZNF528 BMP5 JAGN1 SYT7 KIAA0753 FCGR2A SMPD2 USP54 OR1I1 KLHL26 HBZ PHTF2 LGR5 SHISA4 DPP4 PATL2 BACE2 ZBTB24 RPA3 MMP17 OR52I1 SERTAD1 CRLF3 FOCAD JADE3 TRA2B VPS51 TMEM86B EGFR RFC4 CALR CLCN5 USP17L3 NME4 BEST3 GLS SC5D CNTNAP3 UCP3 DUOXA2 SPHKAP CYP4A11 TPM2 SNX20 HEXA SYT17 MINDY1 AP1AR RNPS1 NDUFC1 FOXH1 SCAND3 FSD2 SPCS2 ADAMTSL4 ONECUT2 SLC9A9 APRT TPSAB1 TMED8 PIK3R1 CELF6 TSSC4 PMAIP1 CYP46A1 OR4N5 DGAT2 TRAM1L1 CHD4 HIVEP2 BNIP1 UQCC3 DNALI1 SEMA4F GBP3 GLOD4 ATF7IP SFN TRIM49C GREB1L GALNT1 BMP1 UGP2 REL RNF38 TAFA1 MYNN LRRC10B COA3 DDR2 GIPC1 SDR16C5 BGLAP CLHC1 VIPAS39 TBL2 CTPS2 TM4SF4 KLHL6 NQO2 BTK TMPRSS4 RAX MPEG1 ZDHHC9 UBL5 ATP1A4 ZNF454 ASB10 CLDND2 TENT5B ZSWIM1 PPP2R3C SREK1 DPP8 USP31 MCTP1 CYP2S1 KDM7A LYPD6 PAPPA2 ABCA7 EIF3M MBL2 PRTN3 HOXA7 B3GALT2 SEMA4A CTDSP2 CLEC12A TRIM11 DLX1 BABAM1 CWH43 MYL11 TMEM245 MUC5B ADGRA3 GBX1 BTC OLR1 ZNF471 HLA-DOB BBC3 NUDT21 DCLK3 EFHC2 OPRM1 CCL28 ATP1B2 SULT1A3 HS1BP3 SDR39U1 SERPINC1 SLC22A13 CBFB SPAG11B KLK14 MAPK15 ZSWIM7 CSNK2A1 CXCL9 CPN2 CRTAP TMEM212 PIK3C2G F11 MAPKAPK2 GARIN1A ZNF236 KRTAP9-1 ACP3 GPRASP1 IL1R1 COX6A1 TENT5D TBC1D10C NIFK SAR1B LYPLAL1 CHL1 TFAP2D FAM53C CDC42EP5 MED7 MIGA2 ZNF534 H2AB3 LRCOL1 FAM133A NDRG2 APBB3 RASAL1 SERPINB12 RSPH4A AKT2 PCDH8 NUTM2A ACY3 EBF1 SUMO4 ARHGAP19 KRTAP12-3 ACSBG2 DRD2 CDC25C TBC1D23 ZNF430 SLC28A3 KRTAP19-8 LATS2 CHRM4 BHLHA9 DHRS2 SFT2D2 ANKRD54 FAM131C PRSS35 LCE3A ACSS1 BCL7C NOC3L RPL7 MCM7 ZNF462 CDH19 TRIM6 NXPH1 FERMT1 UBTD2 RAB11FIP3 COL3A1 ERMP1 MIP RPA1 ZP3 PIK3CB AICDA CDC34 TMEM220 ACTL9 TPST2 SNAPIN SLC9A7 TP53TG3 DHPS CCNG1 TRABD HEATR6 NPY4R SMAP1 EIF5 TTC39A KLHDC1 NSUN3 HNRNPA1L2 USP6 UBXN2A PCDHB10 SIRAL1 TRIP11 MGAT3 RBM7 DCAF8 PRAMEF13 EPPK1 FZD8 HOXA4 MAGEA12 EXT2 CACNB3 NOXRED1 CBX1 CENPU ITIH2 SAMSN1 RAB19 MPP4 PNLIPRP3 KLF14 FOXG1 FAM76B AMOT C6orf120 PSORS1C1 POGZ PGLS SNX27 ASIC4 IFNL3 B4GALT7 KCNJ15 HDGF C15orf61 OR2M2 ZNF594 TRPM7 TUBA1C CCT5 SNX13 F5 FERD3L PTGER1 AKAP6 GNAI1 C2orf66 CARHSP1 NAA35 SRM CLDN3 TP53BP2 SERPINB9 CFAP61 SLIT1 SDC3 CDK5RAP1 KYNU PINK1 AJAP1 CDH20 HSPA8 PHLPP2 RPRD1A POMC KLF8 EYA3 PPP1CB TAS2R13 CCDC97 ADGRF3 BLCAP ECHDC2 CPA6 SRRM5 SENP2 PRIMA1 ATF3 NIPSNAP3A IL4I1 MIA HIC2 DAND5 IL33R USP15 AGPAT4 CDR2L PIAS4 SLC34A1 STX8 SOHLH2 TSPAN2 GLRA3 CRABP2 KIAA0513 TAS2R19 ANKRD33 SLC25A43 CRB2 CD24 ACCS NAPEPLD SLC5A11 GP1BA CKAP2L C1orf50 EIF1AY DLX4 TUBGCP5 ACVR1C CSDE1 MACROD2 RSPO3 FAM151B PCSK6 XKR4 QTGAL MLLT11 ZNF319 GAA LLGL2 NOL7 ATG4C DDX4 APP CMTM4 VPS39 TCTN1 FABP3 SYCE1L SAA1 CACFD1 KHSRP FGD5 OR5AS1 XPR1 PDHB GPR4 ZNF200 RNF149 RNF166 MS4A14 WDR4 ZBTB48 MEP1B PIGP BEX3 ARHGEF1 PPP1R27 TRIM47 FHDC1 RRAS SLC25A36 CD38 OR11L1 OR2T1 IFNW1 WIZ PCYOX1L MACC1 TGS1 KRT2 SPG21 H2BC18 OR5T2 SYNPR CACNA1C IGFBP3 OR10H4 CCDC82 LRRFIP2 PACS2 ZC3H13 SBSPON UGT2B11 SH2B3 RHBDL2 SLC44A4 UPK1A RWDD2B STAB2 SPECC1L RNF31 RC3H1 RSPH9 ZMYM1 MFAP3L ZNF784 PRPF40B HEY1 SEC11C SMIM13 MAB21L1 TOMM70 GCGR MMP24 TMF1 PPIAL4D FCHO2 TET3 CLEC4F NCOA2 ARL13B SMOX C1QL4 OR10R2 VAC14 SMC1B SVIL PFN2 SNU13 STK36 NPSR1 CDC14B DEFB105B ALDOB ACVR1 CYP39A1 ABHD12 RND1 EXT1 DXO TIGD6 POLA1 PCDH11X MAP7D2 DLG3 PODXL2 METTL13 FBXO9 NHLH2 LDLRAD2 CD160 SP100 UQCC2 MMP8 NRGN STRN3 IDH3B NFKBIL1 CIB2 KLK3 CD83 CYP51A1 ZGRF1 POU5F2 TRAF2 CLEC1A ZNF385D RGS17 DNAAF19 KLHL13 PXDNL TMEM115 GLRX3 C12orf60 NPDC1 MATCAP2 MAGEA3 NADK2 FOXP2 SFTPA1 GIGYF1 HMOX2 SOX18 SULT4A1 MTNR1B ONECUT3 BCL9L RTP2 RNF187 DNAJB9 ZBTB18 HAGH RUNDC3B TMED7-TICAM2 SLC16A12 KIF13A KSR2 TMEM94 SPCS1 EPS8 HDHD3 APOO OASL CMTM7 ABHD14B GIPR KLHDC3 SERPINF1 ZNF100 SPON2 NOL6 RNASE13 PHF11 ZMYM5 EFNB2 VCAM1 TMIGD2 GPATCH2L HUS1 FLACC1 DOCK5 RAP1GAP2 MYH9 ADCK5 C8orf82 MT3 ZDHHC1 RIC1 SPMIP5 DDI2 MS4A6E ERVMER34-1 CHD1L PTPN7 C9orf50 OR8J3 SIL1 TMC2 BORA TNFSF4 ZC3H10 EHD2 GPRC5B ERAS NDUFS4 GNB2 IFIT2 CLCN1 ZFP28 MDP1 PTPN14 CRY1 EMC7 OR2L13 SERPINB6 FHL1 MS4A7 HPSE CFAP69 H4C1 DCSTAMP ZNF750 BRD3 TCEAL9 AAK1 IFT22 ZDHHC13 CCK ING5 RNF125 KLHL27 CLEC3A VIM PKP3 ZNF793 THBD CREBL2 B3GAT3 ZBTB46 ST8SIA2 ATP13A5 ITPR1 OR1D2 SCAF4 PNKP GP1BB PCDHGA11 CREBBP OR7D2 EIF2AK2 RPS28 PM20D2 SAMD12 HCRT MATN4 DEFB112 TOR1AIP2 IL6R SCAND1 RAD51D RHEBL1 MTERF1 FHIT C8orf33 BATF2 CAMTA1 OIT3 TENM4 RLF PRR11 BCAS1 ATP2A1 ABHD6 PRAMEF9 SUFU SPATA18 C9orf43 MAEA NCBP3 AHNAK PRL PNLIP GRB10 ZNF488 TMEM86A C3orf80 CD63 MATK NCK1 USP49 SLC25A4 MFSD8 FAM209B PLXDC1 GALNT3 FBLN2 SLC35B2 KIAA2013 OR2L8 GPR119 CCDC7 DMAC1 NT5C1A NUPR2 CIB4 PDGFRA CCDC33 FASN PRSS38 ZNF365 ADAD1 OR2M3 GTF2H1 FICD C1QA NARF TXNRD3 HLA-DQB1 FXYD2 NGF ICOSLG LIPM PLK4 RNF145 ZNF2 MYCL FBXW5 H2AC20 HPS5 EGLN2 PEX39 IQGAP3 OXR1 TSLIG1 TCF19 EMC1 CDK16 SELE DARS2 STMN4 ZNF324 MGRN1 CCDC181 HOXD12 WDR31 MED15 CNRIP1 IHH MAF ROM1 FFAR2 IMPG1 LCE3C MPP1 ATP6V0A1 INPP5F GTF2H2C KAT6B OR5K4 SLC48A1 NDUFB7 NCOA4 ACOT9 SPATC1 AMN HECTD1 ARHGAP23 SLC35E3 FCGR1A HEPACAM ITPA C18orf21 XPNPEP2 TSPAN32 ELAVL4 C19orf53 CIBAR1 ATG4A HSD17B14 ITGA4 TOM1 PRUNE2 GPR162 DOK1 L3MBTL1 ODAM OR56B4 TM2D2 MAPDA ARMCX2 DRG1 INSYN2A TCEAL2 SH3BGR SLC11A1 ZEB1 CCDC191 TRIM21 AP2A1 KCNK1 LCN9 FBXL7 DECR2 MLKL C6orf118 KCNJ5 LRRC14 APH1B SPRR4 GPRC6A DDX21 FGGY SGSH KDM1B SRSF12 LRRC4B TNP1 ALDH5A1 TNFAIP8L2-SCNM1 OR2A42 TRO DYNAP FAM89B KIFAP3 COPS6 FBXL16 ZNF735 CMTM2 ZNF687 UNC13A LRRC8B REV1 XTBD1 TMEM214 BCLAF1 RPL31 POGLUT3 MYH15 PCSK7 RIOX2 MED29 ZNF493 FCRLA EPGN SPTBN5 TRIM5 TAL1 LTBP1 WNT16 RTBDN SEC22A SYNGR1 RIPPLY3 C20orf141 PKHD1L1 CST9L ZNF19 FAM185A ZNF706 MXRA7 ECI1 KRT6C ZBTB26 CNOT10 LNX1 COX19 MBLAC1 IDH2 CLDN7 TIMELESS TMEM62 COA4 ANKK1 CNTF FLYWCH2 OR4M1 USP4 KRT7 AP2A2 KIF18A SPANXN5 RTL10 LCA5L PGAP3 ZNF609 SSTR5 NBPF15 MAN2B1 CTNS ATP6V1F NEK6 PNO1 RHOXF1 ABCC6 MICAL2 COL22A1 WDR72 VWA1 CYB561D1 RNF148 CEP19 PI4KB ERI3 CPLANE2 NCR1 ZSCAN2 MBD3 SERPINA3 TAS2R4 C5orf63 JMY H2BC9 KLHL7 MEIOB FYB1 PIGM PATE2 KDM2A THRAP3 ACE2 DCAF8L1 KLK4 TMEM26 SPPL3 PCDHGA3 ANKLE2 CASD1 PLXNB1 MARCKSL1 ATF5 NBR1 IL13 THEM4 DDX3Y EVX2 HDDC3 CYBA TMUB2 CIDEC LPAR3 PBK RFX8 CABP4 BAD GALNTL6 DRD5 VSX1 PLA2G7 ARMC8 PGA5 KATNAL2 MAN2A1 ZNF222 CHST14 S100A11 ATP6V1G1 B3GALT6 SPAG16 ZSCAN4 WNK3 NTAN1 CLEC4C GNA12 TTC28 FUT3 TMEM253 TANGO2 TTC7B ZNF813 METTL1 RCOR3 SLC7A8 TRIM50 RAB39A BOLA1 NUDT13 EFNA1 PITPNM1 MAP3K20 YPEL3 ECE2 NEMP1 XAGE5 ZNF540 RELL2 NIT2 HBQ1 SAMD7 OCIAD1 SOX21 KRTAP5-8 SH3RF1 ADRA1B IGF1R SLC26A3 EGR4 SMARCB1 ARMH3 H2AC17 TMEM176B NUP42 NLRP8 ARHGAP36 S100A8 TPRX1 RAB14 NKX6-1 IL31RA PPHLN1 SIAE SRPK3 ALDH9A1 CLSTN1 PRDM2 DRAXIN EMP3 PHF12 SLC44A5 PRAMEF12 FAM20C NIBAN3 ZNF354B BTN2A1 TMEM147 KY DCHS1 ATP6V0B ANXA8 SLC60A1 NUP37 ATP6AP1 MX2 TAFA5 CES2 PAEP LCA5 RNF6 CFAP70 SPC24 ADM5 GUCY2C FBLN1 SLPI HERPUD2 MIA3 TNFRSF12A OR5L1 PROC ZNF780B DYNLRB2 ATG12 GLT1D1 CLEC17A CERKL DOCK2 NRAS EMX1 EARS2 BLTP1 GPRIN3 GCNT4 VPS26C DNAJB5 C4orf51 PALM3 GPATCH2 H4C5 CMTM1 USP32 TSHZ1 SSC5D SLC16A3 OR6K6 SLC17A5 HMOX1 TMED1 ZCCHC17 STAP2 PANX2 EVI5L THNSL1 LYZL4 INPP5A SH2D4A OSR1 GOLGA2 HERC3 HSD17B6 SCUBE1 PGBD2 NAF1 LRRC4C ZNF791 TMEM63A SUPT20HL2 ROBO3 CEP192 TRIM63 CYP4A22 MACROH2A1 EGR3 MILR1 MS4A8 KRTAP10-7 CHRNA2 GAK TAS2R9 NME7 LCOR MYT1L CARD10 STAU2 ASAH1 YWHAH ZSCAN29 KCNMB1 MRPS9 POPDC2 INAFM1 TRPM4 CCDC85B ARHGEF25 OR9K2 RSAD1 IVL DHX16 ARL14EPL OR4C12 TKTL2 ELF3 PPY ZNF320 SUCNR1 PAXBP1 RAB11FIP1 KRABD3 NLRP13 XAGE2 VSTM1 INSYN2B PDLIM2 ABCC1 GNPTAB PATZ1 EPPIN-WFDC6 SGPL1 FBXO42 KIF3B NIPAL1 ARMCX5-GPRASP2 UBN1 GSDMB RPS4Y1 LGALS7B TRMT1 SVOP MYT1 C2orf72 CDK7 SORBS3 CDC14A THAP10 PPRC1 SEC23B ABT1 FYTTD1 GRM1 CT47B1 PIPOX DNAH14 RB1 ZNF397 INTS11 MAP4K1 TNMD CDK11A CRYBA2 PIP4K2A FIRRM GGA2 PSMD9 MAPK8 GAL3ST2 TGIF2LY ABCC8 OR5F1 STX3 RASAL2 NUDT12 TBC1D10A DELE1 RHD PHGR1 C2CD4B FAM124B GALE PDF DDX1 ISG20 ETV3L FAM221B ZNF45 AKR1B15 DYNC1LI1 ODAPH NADSYN1 COL9A2 MEOX2 AQP5 TRMO YEATS4 CCNJ FREM1 BCL2A1 SHFL TMOD3 USF3 TMEM192 PCP2 MLLT6 PIP5K1A IGSF3 GNG4 CCDC116 ABHD1 CPNE9 DDX51 AGPAT5 SMKR1 CLEC12B PRAMEF10 DHDH GNG3 TIMP4 KCNMB4 TNIP3 SP2 ACTL6A CABP1 LIN9 NAXD OR6C65 SPATA31C1 IL2RG STK3 CNKSR3 OXCT2 RAET1E MGST3 UNC45B TATDN3 SF3A2 OR4S1 KIF9 ZNF728 PLVAP CIRBP TXNL1 ZFAND3 GMNC DCBLD2 ANXA11 GALNT10 ADIPOR1 SYNE1 DSG1 GLIS2 DNAJA1 LAX1 IL23A SH3BGRL3 OR6C76 NUDT16 CELA2B DNASE2 POLQ PRAG1 CDCP2 SPRR2F RPL26L1 CYTH1 MAP10 ENTPD7 GNAT2 CADM3 C1QTNF9B SERPINB10 ESR2 METTL16 FMNL1 FGF20 TBX10 NT5C3B HCAR2 KIFBP OR5M11 SLC10A4 NME2 KIF24 CLASRP TBC1D31 DEFB104B POLR3K ADAT3 GSK3A LIN52 C9orf40 ZNF221 ATP6V0C SLC27A6 TRAPPC3L SPATA31F1 APOA2 MBTD1 POM121L12 KCTD18 S100A3 DPY19L3 SIPA1 H2BC26 TAFA3 HPN HMGN3 USP17L5 CCDC63 CLP1 RMC1 REEP6 DAB2IP SPACA7 GPAA1 KAT2A CCL4 DNAJB7 ZNF586 PARP8 RDH12 LRCH1 ZMYM6 AK3 PIGG ZNF263 B4GALNT1 MICOS13 USP40 SENP5 EIF5AL1 API5 RUNX3 NXPH2 GTSF1 TIPE1 NAIF1 H2AC21 THOC7 DCLRE1B COX10 HJV EEF2K SLIT3 NFATC2IP LOX RFPL3 MAPKAP1 PSMD14 KCND3 KLF7 LYSET HSP90AA1 URB2 DEFB110 TPBGL TENM3 DTX2 RP1L1 PNPLA7 CDC23 RABEP1 OPTC RBM6 PTPRK DPP3 MINK1 OPN1MW2 SKOR1 HSDL1 RINL PATE4 TBL1XR1 SH2D2A TMEM31 MDGA1 ENTREP2 FYRD1 NPY2R ITGA7 CXCL17 JPH2 EML1 RPS6KA6 COL16A1 VSIG8 GABRB2 ADA2 NLRP3 IFI16 MTPAP PCDH11Y ALDH8A1 LNP1 LRRC37B CSTF3 KRTAP5-9 MPO KCNA10 RAB5A CDCA7L NFKB1 OR51T1 ESCO1 ANKRD27 KCNH8 BTN3A1 PEX10 HSD17B11 TCEAL1 ACKR3 ITGB1 DHX58 SLC25A17 KCP NCS1 HLA-E C11orf71 DMTN ZNF473 COMMD4 NPBWR2 RAI1 TAFA2 ECT2L ITGAX SNX14 MYO3A LYPD8 SLC4A10 MUC22 LHFPL2 HOXA1 BTBD9 ST3GAL4 POLA2 SCG2 GDF10 SEC14L4 IGFBP4 TEDDM1 AVPR1A GASK1A TGM6 HIRIP3 STAG3 FGFR1 TXNIP BMP8B PRKCG FOXR1 ELP2 NRCAM DCAF4 KCNK13 ADAR ZC3H4 CD247 SAV1 SLC45A3 AGPAT1 FHL3 PRRT2 CLMB TOX2 TGIF2-RAB5IF MORC4 DHX34 EMC9 HSPA13 PIN4 NRG4 WDR91 ZC3H12B THOC2 OR11H12 NLRP4 S100A5 P2RY4 TRPC4AP ZNF705A ZFP91 ACER3 ADAT2 NDFIP1 SLCO5A1 CDC16 CISD2 NDUFA8 CR2 OR2D3 NPHP1 ZNF571 PXDN RTP1 NAALADL1 CCL18 ZBTB7A GPHA2 IL12B UBE2E2 WT1 DOP1A NTSR2 RIIAD1 SPI1 ASB7 NENF IFFO2 METAP1D TMEM39A FLT4 GTF2H4 RIMS2 USP20 PSME4 ZNF576 SLC46A3 CRACDL ATP6V1E1 ANKRD35 ZFP30 FGF19 RACGAP1 OLAH CYP4X1 NFRKB EIF3K CEP72 KLK11 APOA5 LY6G5C NAA38 HS3ST6 MRPL34 HOXC11 CHTF18 CBR3 ELAPOR2 RICTOR NUBP2 ASAP3 BCO1 SLC30A1 LAPTM4B NAXE LRRC66 SFXN2 ZNF821 CYP2C9 LETMD1 TGFB3 ZNF385B CCDC146 ASIC5 DMWD LRP3 ENTREP3 GTSE1 TAS2R43 IL21 WFDC10A EIF2AK3 DHX30 PELI1 ADAM15 LMBR1L CCDC122 RDH10 BTNL9 PCGF2 C1QC GET1 ME3 NUP62CL TEX55 MRPS10 AIG1 LILRA3 EVA1A MOGS CFAP45 TSN LCE1D RD3L EHF HESX1 BOLA3 FGF12 MTMR11 ADAM12 TMCO6 EREG OR13C2 RBMY1E ATP10A RNF7 RFESD IFNLR1 ASCC1 KIF12 RNASEK HOOK2 VAMP3 CLDN17 MELK MSX1 POU3F2 C3orf52 ANKRD30A GOLGA1 OTUD7B DYNLT1 PHYKPL RRP15 CTRL AGAP9 SPSB3 KCNA3 ZNF281 GRIA3 ZNRF3 KIAA1958 MRPL23 SOST MBD3L5 CIMAP1B GJA5 SF3B2 FBXO21 ASCL3 LY6G6D MTHFSD RFPL4AL1 PRODH ZNF99 TMEM179 CBX5 ATF4 PICALM CCDC159 PRKCE NKAIN3 OR6S1 IRF2BP1 CSF1 OR4K13 ERLIN2 EDARADD GAN NSRP1 PPP1R11 EPRS1 ITGAM KIF13B HMCN1 NXPE1 MYO5C KPNA7 NSFL1C HPR UCP2 OR52N1 NUDT11 BGN OR51G2 UPB1 LRRC7 PHF19 RGS7BP MOXD1 TAF4B TENT4A FLG TRNP1 SEMA3C CMPK2 R3HCC1 KCTD6 TLCD4-RWDD3 SSX7 RNF217 ZNF665 ANKRD66 ATP6AP2 ARHGEF40 CRIPTO OBP2B ANKRD61 ACBD6 RAET1G CHRND NRSN1 SLC17A9 PRKG1 MRE11 KCNK17 OR52B4 BRSK1 MBOAT1 CELF3 R3HDM2 GPR139 TSPAN33 PROZ GJB7 H2BC11 INO80E EFCAB7 CCDC175 CT83 BNIPL AFG1L YY1AP1 OAZ3 STC1 SRC B3GALNT1 GAGE12J SMIM14 CSNK2A3 ETFDH SLC67A2 ZNF133 CA7 SLC8A3 ADCY10 FAR2 NRIP1 CNIH4 ZNF772 C1QTNF9 ANO5 FKBP9 MRPL50 PRDX3 SLC25A38 HNRNPDL IRF7 NUCB1 GNAI2 ANKRD34A RYK UAP1 SAMD5 KRTCAP3 OR4D11 NF2 SLC7A11 SNRPB2 KRT81 MMRN2 CDCA5 ACOX2 NIF3L1 AKR1A1 DNAH10 KCNA4 ATP6V0E1 SACK1D SYT16 RBBP7 CFAP90 TRPC7 ANKRD23 FTHL17 SULT1B1 TUBB KPNA1 METTL21A TOX4 ZMPSTE24 TSGA13 EPB41L1 HCN3 GABRA5 FILIP1 ARHGAP28 GRM4 LEF1 RBBP9 STUM BSPH1 ZNF783 ADAM32 TPCN1 ARMH1 PDK2 ATP6V0D1 OR4S2 ANKRD1 SPATS2L KNTC1 RHEX CDK14 BANF1 TMEM88 ITGA11 DMBX1 PRRG3 RET OR10G3 CD1E DCTPP1 SYPL1 CHPF2 ANGPTL4 UCK1 CGREF1 ATP2B1 XAGE1B DMRT2 SLC35D2 FAM156B GSN ASIP ZNF197 DPP9 RTP4 CLINT1 CDK5RAP2 TDRD1 NT5C1B C19orf12 SLC22A7 PRDX5 TRPM1 PDE3B LAMC1 ADRB2 CRTAM ARMH4 C19orf47 ENPEP EEF1A1 EMC6 PRRG2 ZNF649 MITD1 ANKRD36 IYD JUNB GBA1 EXTL3 CREBZF TOMM6 ACSL5 DNASE1L2 F8 CLIC4 OR2M5 MATN3 AHR DRAM1 SBNO2 GPR84 TRIB3 VN1R5 CD3D ERVW-1 SLC15A3 SPIRE1 ARMCX5 MYB USP11 RLN2 PPP1R9A AAGAB SRRD OR1N1 FYN ACOT6 ZMAT3 BORCS8-MEF2B FRMD1 JPH1 MTRFR ZNF267 TSPEAR BCL11B ZNF703 ILRUN TNK1 CD244 ADH1B RS1 L3MBTL2 ZNF565 BPIFB3 FCAR SMIM8 PCDHGB5 MPC1 NKAP TMEM186 SPRTN FKTN TNFRSF10A AMMECR1 MEPE CNOT9 LRTM1 C11orf52 C18orf63 KLHL8 KHDC3L KDM1A TMEM151B CABP5 SRCIN1 ZNF662 TRIM14 REEP4 TECTA SMCHD1 EXOC1 CEPT1 ASZ1 TMEM121 AP3M2 RHAG EGFL6 F2 DPYSL3 AFF4 CREB3L4 SMAD7 AOPEP OR8G5 SUSD1 PATJ PID1 PLAGL2 KRTAP19-5 ATAT1 IFT56 ANO1 STK25 LAMA2 EZH1 ITFG1 CSK APOBEC2 PIGX LRRC52 CD74 RUNX2 SNX11 HS6ST3 CDHR2 TEKT3 ARHGAP35 CPA1 TEAD3 EID2B ENPP5 MYO1G FMC1-LUC7L2 GPR63 ZNF592 WNT2B KRTAP19-6 MATN2 FABP5 SLC16A6 ZNF709 SERHL2 GLYATL2 MBD2 TYRO3 IER2 RBMXL3 CLEC1B KIR2DL1 VNN2 LPCAT4 ANXA3 NPHP4 FLVCR2 RBM4B RFNG UBQLN4 ENKD1 PARP1 IFITM10 FAM107A MSL1 MYL12B OR11A1 CIDEA PTGR1 FAM24A TEX44 IQCE MR1 SPTA1 STIMATE-MUSTN1 RSPH14 FOXR2 PGF SOCS7 MARCKS CYTH2 AMIGO3 TXNL4B ASPH SLC25A16 PIAS1 C8A NTNG1 CCNF ATRAID TREML1 ZNF513 TMC7 XPO6 UCN2 METTL23 POSTN RFX5 TTC39C PABPC1L2B LZTS2 CELF2 VCX2 APOBEC3A_B FBXL18 THNSL2 NAA11 GPR146 HELZ2 MEFV PCDH1 TMEM235 ATP5MK PARL SERPING1 FREM2 NLGN3 SFTPD ABLIM2 SBF1 CCDC144A DGLUCY DNAJC4 RIPOR2 ARV1 MRAP2 CENPT SEC61A2 VEZF1 MCAT ATP11C GRIK4 CHCT1 NOL9 CYB561D2 HELQ POLR2J3 CT47A9 H1-1 BMP3 PTGS2 ZNF629 RABL6 LMNA RTL5 GGT5 CACNA2D1 UBR3 NDUFB9 ALX1 PRR14L C1orf54 SLC17A2 POU4F1 CSHL1 GON7 SPSB2 RMDN3 OR4L1 KRTAP5-10 ZNF143 RBFOX1 CNST RAD21 NOTCH1 ADAM17 GALP SPATA33 CFAP95 PAM16 CLC ZBTB41 NPFFR2 UBQLN2 TAF13 CCDC54 GP6 GRAMD1A AGBL3 VANGL2 NAIP SLC44A2 FBXO47 SLC22A6 BLTP3A PTCHD4 PTGFR HS6ST1 SLC4A2 NSUN4 SNAP91 FBXO45 MOSPD3 ZNF729 FBXW11 NAA16 KRT5 GUCA1A RECK EXOC8 EPG5 THEM5 ATXN2L CRISPLD1 KCTD10 SLC18A3 UPF2 MAMLD1 USP45 MT1H C9orf72 CHTF8 ARRDC3 EGFL8 LECT2 ZCCHC18 HSD11B1L NKX2-4 CD48 ZFP2 MIEF2 ZNF106 SMYD4 CATSPERQ PRDM6 TAGLN2 GLRA1 GNA11 SLC17A1 PARP10 DENND4A INTS12 SECISBP2L SVEP1 DEPDC4 CTTNBP2 EBNA1BP2 SQSTM1 TRAFD1 PCED1B ANKRD24 EXOC3L2 NFKB2 DLG2 CTAGE15 PALM CCDC152 DICER1 JADE2 GLP2R COL21A1 CCL26 MRM2 RPTN GSC ADCY9 DYRK4 PTPN21 CDC42EP2 DPYSL4 ARMC6 FJX1 GFRA2 SYDE1 GJD4 HARBI1 PSMC1 TNC ACOT11 RABIF SAMD4A GRAMD1B CDK2AP2 SLC5A5 BAGE5 PLSCR2 PTPRS NNAT C7orf33 DLX5 METTL2A CHTOP FADS1 ARFGEF2 RANGRF BTBD18 GEM USP36 KLRG1 LYG2 TFF3 KRT222 TST LRP12 REG3G ATP5F1D CCDC177 ZNF438 ARID1A ZNF383 CACNG6 CCDC88C CFHR1 PXT1 TESPA1 TSPAN11 TMEM236 G6PC3 SPAG8 ZP4 ZNF768 GJD2 SSPN CD93 OTUD6A ACAA2 NCR3 SHLD1 CFAP126 MAP4K5 BAIAP2L2 MIMS2 KLRF2 OR5W2 RCCD1 MAPK6 ZDHHC15 MTCH2 MAGI3 NEK8 WFDC5 GCNT3 KCTD20 WHR1 CRADD TRMT10B CPXCR1 SLC4A5 PPP1R42 BCKDHA LYZL1 TLDC2 FAABTP EMILIN3 NOPCHAP1 DHFR2 LRP5 PLEKHN1 GALK2 NKX3-1 CTSE PTGER3 STK11 CTRB2 SIGLEC1 CD40 PTP4A1 KRTAP22-2 EHD3 CLSTN2 ZNF414 IGSF1 KRT23 RPS6KL1 PLIN3 CTAG2 ZNF546 WFDC10B CLK1 CFAP77 RGS19 CYB561A3 SHANK1 HUNK TIMM8B ERICH1 LPAR4 RYR2 LHPP
